Gene lists read by software from the paper's tables and supplementary files (Rummagene). Names were converted to human gene symbols, whatever the organism studied; row order is not kept.

Genes (11): AR BCL2L1 ESR1 GSK3B JAK2 MAPK1 MAPK3 MTOR PIK3CA SIRT1 SRC
Column: vetsci-09-00011.nxml--Gene_Symbol
Caption: AR; and apoptosis-related PIK3CA, BCL2L1, and SIRT1. The protein network attributes are described in **Table 3**  Network properties of the top 10 proteins with protein-protein interaction (PPI) network degree valuesSRCMAPK3MTORESR1PIK3CABCL2L1MAPK1GSK3BJAK2ARSIRT1

Paper: PMC8779036
